Paper: PMC9455632 (part 2 of 2)
Gene lists read by software from the paper's tables and supplementary files (Rummagene). Names were converted to human gene symbols, whatever the organism studied; row order is not kept.

Column: Table_3.xlsx-Sheet1-IMMUNE
Genes (1375): NOS1, PSMB8, MAP3K14, NUDT6, PTH2, PPP4C, SEM1, PAK6, GHRL, TGFB2, PLSCR1, MAP3K8, ADRB1, SKIC2, NFYA, IFI30, PTPRC, NR1I3, DEFB125, CCL21, KLRC2, CCL26, SSTR5, PDGFRB, IGF2, NR4A1, TBK1, GCGR, GPI, INS, NFKB1, CBLC, GNRHR, FABP12, PPP3CA, CMTM1, CCL4, S100A7, LCN15, EDN1, GMFB, CD8B, CD247, RORB, S100A7A, CNTF, SLPI, INHBB, CD1A, FGFR3, IFNL1, OPRL1, ACKR4, LYN, CLEC11A, TAFA3, FGF19, PSME1, NOX1, PCSK1, STAB2, PTK2B, LALBA, CRIPTO, ROBO1, LPA, FGF8, SEMA5B, KDR, GZMB, IL1R1, ARG2, LCP2, DEFB124, EGFR, IL36RN, IGH, GFAP, SRC, NFATC3, FGF5, SST, IL1A, TGFB1, FGF12, CLCF1, PRLH, SH3BP2, NOD1, GSK3B, CCN2, KNG1, RASGRP1, CTF1, CHUK, BMPR1A, PLXNC1, CRP, TGFA, BMP5, CCL20, KIR2DS5, SSTR1, PDGFC, IL6, CX3CL1, IKBKG, OXTR, DEFB119, LCN2, CXCR4, NR3C2, IGF1R, FSHR, AREG, PLTP, SLC10A2, CXCL16, CXCL6, CCL3, CRABP1, CCL2, PSMC6, PTGER4, IL12A, JAG1, IL12RB2, RFXANK, LCN10, PI15, HLA-DMB, LMBR1, CXCL14, MAPK8, SHC3, APLNR, KCNH2, NR4A3, DDX17, PIK3R3, HRG, CCR9, PDGFA, ACVRL1, PTGER3, AGTR2, DEFB103B, ACVR1C, ANGPTL2, CREB1, CDH1, NR2E1, LOC102723407, IL3, BMP8A, CST4, CHGB, FLT3, IRF9, HLA-DRB5, MC4R, S100G, TAP1, CSHL1, APOM, CMA1, PRDX2, FLT3LG, ZYX, CXCL9, GALP, IL24, MC1R, FGF22, CAT, PLCG2, IFNA17, CD28, IL13RA2, FABP4, NRP1, NFATC4, ANGPTL7, HTR3C, STAT3, PLAU, FABP9, FGF20, NR0B2, RABEP1, BMP2, IL11RA, HLA-A, SYTL1, HCK, DEFB106A, IRF7, KIR2DS1, VEGFC, GNRH2, HLA-DRB3, ENG, SERPIND1, ESRRG, LACRT, RETNLB, BST2, JAG2, VIP, INSL4, PSMD3, NFYC, TRIM5, FLT1, PLXNB1, IGL, HRAS, CER1, DEFB136, ELAVL1, TKFC, IFNA14, ARAF, AVPR1B, TNFRSF1A, NRP2, MC3R, FGF21, CGB3, GRB2, FGFR1, IL31, S100A8, KLKB1, RXFP1, IFNGR1, CD74, SH2D1B, HSPA4, PSMD1, ULBP3, GDF3, TNFRSF17, STC2, GPHB5, IL3RA, SEMA7A, F2R, ISG15, DEFB110, IFNA8, RAET1E, IL27, IL17RA, IL17D, NR2E3, PRLHR, PDYN, PTAFR, ERAP1, GRP, CRH, PDGFB, BIRC5, ACKR2, TAFA2, BPIFB3, PLCG1, R3HDML, DAXX, TCF7L2, COLEC10, IL33, IFNAR2, NPPA, PSMD2, CCL4L1, NENF, CORT, PDK1, ANXA6, OBP2A, CXCL10, PTGDS, TSLP, CD72, CHP1, B2M, AGRP, THRB, KLRK1, HLA-DRA, IL20RB, CBL, CCL17, PSMC4, CCL4L2, TNFRSF6B, CD4, CXCL13, ILK, CKLF, CSPG5, SCT, NR1H3, CGB7, TK2, MCHR2, FGFR4, GDF11, FGF3, CALCA, INHBC, SEMA3F, NOX3, TLR8, FGFRL1, KIR3DL2, PGC, HLA-DMA, KIR2DL1, SLC29A3, UBR1, DEFB131B, NCR3, APOBEC3H, LMBR1L, CCL1, AR, TNFRSF25, HLA-E, TMSB4X, TNFRSF9, MX1, NOX5, PAK3, JAK1, IL12B, LCN1, OSM, NOS2, IFNL2, CCR3, RORA, MAVS, UTS2B, IFNA2, RARA, FCGR3A, TFRC, IL26, THBS1, UNC93B1, CXCR2, S100A10, PSMC1, LILRB3, SLC11A1, TRIM22, CCL11, DHX58, CCR5, MARCO, EIF2AK2, PTGFR, CHGA, CD40LG, IFNW1, DEFB127, PF4V1, IFNA13, SEMA6A, DEFB132, LECT2, AKT2, HSPA1B, IL22RA1, RIGI, BCL10, AKT1, RXRB, ADIPOR1, HNF4A, TNFSF9, IL18, OLR1, CSF3R, PAEP, GALR3, NPPC, CXCR5, STING1, S100A12, KLRC3, CCL13, INSL5, CD320, HTN3, PTHLH, IL37, CCR8, IDO1, TAC1, PF4, IFNA21, HFE, MLN, IL5RA, RAC3, AGER, BPIFC, THRA, SDC2, GLP2R, S100B, GPHA2, PRKCB, DLL4, CSF1R, INHBA, TNFSF8, DEFA1B, IRF5, CMTM4, MICB, CSH1, GPER1, CCR6, APOH, LEP, CSF3, CALCB, PPARD, ITGB2, AP3B1, PSMD14, S100Z, RLN2, MTNR1B, TSHB, CRIM1, PTGS2, SEMA6B, PTGDR, TLR2, SEMA3E, ANGPTL5, CD48, SEMA4D, PSMD4, HMOX1, HLA-DRB4, DEFB4A, LCN12, RASGRP3, TNFSF18, PDCD1, IL16, PLXND1, LHB, ADM, JUN, CD79A, RARB, PPARG, NTF4, TMSB15A, IL9R, FAM3C, CD1E, FCER1G, NAMPT, TEK, DEFB121, THPO, ECPAS, FGF13, SDC4, ZC3HAV1L, IFNB1, PSME3, MAP2K2, TCHHL1, BMP7, TNFRSF13C, SEMA4F, OGN, ZAP70, PCSK2, MMP12, S100A13, IL12RB1, MYDGF, CXCL1, CAMP, IKBKB, REG1A, VEGFA, BECN1, APOBEC3A, SOS1, KIR2DL4, BMPR2, PSMC5, APOBEC3F, IL38, ERAP2, IL17RC, TRPC4AP, HSPA8, MAPK14, MUC4, CD79B, IL33R, GAL, BPI, EDN2, PTN, HSPA1A, CD3G, BACH2, AIMP1, IL36B, CXCR3, LCK, NRG2, TRAF3, ACTG1, NCK1, DEFB105B, DEFB108B, BMP6, SOCS1, SCG2, TLR4, LTBP1, PENK, SHC4, DEFB107B, CSH2, DCD, SOCS3, ARRB1, HLA-DQA2, UCN3, HLA-F, IFNAR1, RETN, IL17RD, MLNR, HDAC1, IL15, FSHB, DEFA5, CNTFR, TIE1, IL36A, FCGRT, CGB2, PSMD7, PDIA3, GDF7, PSMD6, IL7R, FGF6, GAST, VAV3, CXCR6, LHCGR, RAET1L, SFTPD, IL15RA, CRABP2, PROC, RXFP2, CSK, BPHL, FGF10, RHOA, TAP2, CALR, PGRMC2, S100A2, GNLY, NCR1, MAP2K1, IFNG, BPIFA1, CTLA4, AMELX, PIK3R2, PLAAT4, CALCRL, FCGR3B, SCGB3A1, BRAF, LTB4R2, PSMC2, CCRL2, AZGP1, IL1RN, CCR10, BPIFB4, RXRG, PPP3R2, FGF16, PLXNA4, LCN6, PSME2, FIGNL2, TAPBP, GLP1R, OASL, IL17B, KIR2DS3, LTBP3, RBP7, AKT3, MAPK3, IL36G, TNFSF13B, LTB, BID, HSP90AA1, STC1, ACKR1, TNFSF12, CDNF, TEC, NR2C1, ESM1, FGF17, FGF14, AQP9, PIK3CG, OSGIN1, NPR3, ANGPTL1, HAMP, CBLB, BMP8B, GH2, SEMA6C, AVPR1A, KLRD1, TNFSF4, ICOS, CD40, GDF9, TMSB15B, PLXNA1, PAK1, CTSB, BPIFB6, MAPT, DEFA3, GREM2, LTBP2, VDR, ADA2, HTR3A, TAPBPL, IREB2, BTC, NPPB, TNFRSF21, IL19, CLDN4, ITK, DEFB128, NR5A2, PLXNB2, ACTA1, CCN1, LTA, SH2D1A, AGTR1, SPAG11B, IGK, GBP2, TMSB4Y, NPR1, VCAM1, FGF18, NRAS, IL10RB, TGFBR2, EDNRB, PTH, ESRRA, MBL2, LEFTY2, IL17A, CCL7, GHR, XCL1, CXCL8, IFNK, CGB5, GMFG, KIR3DL1, RAC1, QRFP, IL32, NCOR2, NR2F2, IL9, DEFB105A, TMSB10, FABP7, S100A11, MX2, APOBEC3G, S100P, GRN, TNFRSF12A, IL22RA2, FAM3B, SLURP1, GUCA2A, PRKCA, AVP, CELA1, FGFR2, IL2RA, IL22, LEFTY1, DMBT1, EBI3, HLA-C, IL4R, F2RL1, LAT, FABP6, IL27RA, GDF6, EPGN, VIPR1, HSP90AB1, CCL19, LTBR, NRTN, PYY, DEFB131A, PIK3R1, EPOR, NRG4, HBEGF, ESRRB, IL17C, INSL3, CD209, IGF1, CTSS, HTR3E, OPRD1, GDNF, PLXNB3, PDGFRA, SEMA4G, FAS, BMP10, NRG3, ABCC4, NR6A1, GRAP2, CCL28, CCL25, XCR1, NDP, EDNRA, CD3D, PRKCQ, SEMA6D, S100A9, BMP4, AGT, RXRA, CTSL, CGB1, RFXAP, S1PR2, HDGF, CASP3, RAET1G, PTH2R, IFNA16, CCN3, CYSLTR2, PPIA, C5AR1, CXCL17, NR1I2, LEPR, DEFB112, ZC3HAV1, CD1B, AMBN, CXCL11, APLN, SPINK5, NR1D1, AEN, DKK1, HTR1A, PPP3R1, MPL, CSRP1, ORM1, MDK, HLA-DQA1, IL23R, TFR2, SECTM1, MIA, IFNLR1, CD244, IRF1, CMTM5, ANGPTL4, NFKBIZ, CD19, MET, NCK2, S100A5, OSMR, GPR17, CSF2RA, DEFB130A, NCR2, UMODL1, NPY, CRLF2, A2M, IL11, CD3E, APOBEC3C, JUND, UCN, VAV1, NR2C2, POMC, TNFSF10, XCL2, OPRK1, EREG, RBP1, IL13, ECD, PRL, ADCYAP1R1, TXK, DEFB126, CMTM2, IL1RAP, ADAR, IL25, PGLYRP4, IL2RG, CRHR2, RNASE3, AZU1, NTF3, IL4, VTN, CCL23, CACYBP, INPP5D, GHRH, VGF, LOC102724971, LIMS1, INHA, DEFB107A, CHIT1, DEFB116, CSF1, LIF, AMHR2, TYMP, LGR4, NTS, CCL5, PPP3CC, NPFF, S100A1, CD14, PGLYRP1, ITGAL, UTS2, PROCR, CMTM7, KIR2DL5A, SEMA3A, AMH, PTPN6, HSPA5, MASP2, LYZ, RORC, PSMD11, C3, RBP2, GREM1, PRKCG, BPIFB1, EED, TG, CRHR1, TNFRSF11B, NR2F6, SP1, DUOX1, PTH1R, BMP3, HSPA6, NFATC2, RFX5, LCN9, BMP1, TMPRSS6, NFKBIE, SOD1, C5AR2, PIK3CB, TACR1, DEFB113, CYBB, TNFSF11, INSL6, AVPR2, SHC2, CHP2, LTBP4, PGLYRP2, APOD, TRHR, ULBP2, NFYB, DEFB130B, PTPN11, NFKBIA, RLN1, GPR32, ELN, HCST, TNFSF13, S100A6, IL17RB, MAPK1, FPR2, IFIH1, SSTR2, MC2R, PNOC, UBXN1, PPARA, GDF2, NR1H4, SBDS, PSMD13, IFITM1, RELA, DEFB115, TPT1, TANK, ELANE, CDK4, IL34, IKBKE, PI3, LGMN, ICAM2, IFNA6, TRH, ROBO3, FGR, IFNGR2, DEFB104B, TPM2, CCL8, FABP5, PRF1, NMBR, TNFRSF11A, EPPIN, SCTR, FASLG, SLC22A17, PIK3CD, NFKBIB, TAFA4, CCR7, REG3G, FGF7, WNT5A, MMP9, COLEC12, PDGFD, SEMA4A, GDF15, FCGR2B, SLIT2, PGF, SLC40A1, PRDX1, STAT1, TYK2, BLNK, IL20, ACO1, ESR1, DEFB103A, TNFAIP3, PAK4, LCN8, ACKR3, MUC5AC, TNFRSF4, CRIPTO3, GDF5, AHNAK, S100A14, FABP3, GH1, RELB, VIM, NRG1, IGF2R, NDRG1, FGA, CANX, CGA, MPO, LTB4R, ISG20L2, TNF, HLA-B, SPAG11A, MSTN, GPR33, VEGFB, PAK5, CCL22, KIR2DL2, TNFRSF8, TGFB3, DES, TAFA5, RXFP3, RLN3, MIF, DEFA4, PRTN3, MALT1, CD81, SEMA5A, CSF2RB, SLIT1, CXCL5, UCN2, CIITA, IL23A, WFIKKN1, TOR2A, ADM2, ACVR2A, NR4A2, SAA1, CETP, BPIFA2, INHBE, KIR3DL3, CCL14, IFNA1, TNFRSF14, HLA-DOA, CLEC4M, LANCL1, IL18RAP, DEFB114, FURIN, ENDOU, IL1R2, SPP1, SEMA3C, PDF, PMP2, TLR7, WFDC2, ROBO2, RNASE7, PLAUR, TNFRSF19, BDNF, PLXNA3, IL10, CCL24, ADRM1, PROK2, RNASE2, DEFB4B, DEFB104A, EGF, TGFBR3, ESR2, TNFSF14, CCR1, CRLF1, TNC, BPIFB2, IL10RA, EDN3, FOS, CCL3L3, CD1C, NFAT5, PGLYRP3, PSMD8, PSPN, LGR6, CTSG, MR1, MICA, IFNA7, NOX4, ACVR1B, SDC3, SEMA4C, SEMA3D, SEMG2, HTR3D, HLA-DQB1, TLR1, INSR, IL31RA, FAM3D, PLXNA2, FPR1, ORM2, IFNA10, MANF, LTF, HNF4G, OPRM1, PROK1, SOS2, ANGPTL3, DCK, ANOS1, PMCH, RABEP2, PIK3R5, PPBP, CXCL3, CCL27, IAPP, HLA-DPB1, CCL3L1, LBP, IL21, NFATC1, CD22, TXLNA, DEFA6, LCNL1, SHC1, FGF1, KIR2DS4, CGB8, CX3CR1, TNFSF15, RARG, TNFRSF10D, CMTM3, IFNA4, MSR1, DEFA1, DEFB134, IL5, S100A3, NOD2, NR3C1, TAFA1, FABP2, KLRC1, KITLG, S100A16, TSHR, PRLR, PPP3CB, TRIM27, GDF10, NEO1, TNFRSF1B, ISG20, CCR4, BPIFA3, FGF4, IL21R, OBP2B, KRAS, TNFRSF18, ALB, CMTM6, DEFB129, TNFRSF10B, NR1D2, IRF3, MASP1, KLRC4, S1PR1, GNAI1, SAA2, CD86, TYROBP, SEMA3B, ADIPOQ, CARD11, IL17F, GDF1, NODAL, HDGFL3, SYK, FGF23, LIFR, ANGPT1, PPY, SFTPA1, DEFB123, DEFB135, ARTN, HMGB1, HLA-G, HTN1, ULBP1, TINAGL1, DEFB1, RAF1, PTGDR2, IFNA5, C3AR1, GHRHR, PSMC3, DUOX2, PML, RNASEL, CSF2, ITGAV, OXT, IL13RA1, PSMD5, NMB, OGFR, CXCR1, NR5A1, HLA-DRB1, HLA-DPA1, CTSE, PIK3CA, ADIPOR2, NR1H2, ACVR2B, PTK2, SEMA4B, SEMG1, CALCR, PTX3, IFNL3, PDGFRL, BTK, EPO, KL, IL2RB, CCL16, FYN, TNFRSF10C, TNFRSF10A, GKN1, NLRX1, VAV2, VEGFD, BCL3, IL2, IFNE, NGFR, CMKLR1, SORT1, SERPINA3, HTR3B, HSPA2, TLR3, CDC42, JAK2, HSPA1L, CYSLTR1, PAK2, CCK, CCL18, GNRH1, PGR, GCG, KIR2DL3, FGF2, GRK2, ADRB2, NGF, PTGER2, CMTM8, TGFBR1, LGR5, LRSAM1, GHSR, CXCL12, DEFB106B, OSTN, IL6R, IL18R1, CR2, CYLD, PSMD10, HJV, RAC2, IL7, FGF11, GIP, ICAM1, RSAD2, CCL15, INS-IGF2, NEDD4, SEPTIN7, OAS1, HLA-DOB, NR2F1, CD8A, MCHR1, PTGER1, IL17RE, CRLF3, TNFRSF13B, BRD8, RBP4, ANGPT4, RBP5, BMP15, NR0B1, ANGPTL6, C8G, GIPR, FGF9, LEAP2, CXCL2, HGF, SEMA3G, CD70, FCN2, IL20RA, VIPR2, GALR2, TUBB3, LRP1, IL6ST, SDC1, PDIA2, PLA2G2A, IL36R, BMPR1B, MTNR1A, IL1B, CD1D, SFTPA2, FLT4, C5, DEFB118

Column: Table_5.xlsx-Sheet1-LPL
Caption: through the intersection of DEGs of LUAD and genes associated with lipid metabolism ( **Supplementary Table S5**)  List of 247 lipid metabolism-related DEGs by taking the intersection of DEGs of LUAD and lipid metabolism-related genes  Click here for additional data file
Genes (246): RGN, BCHE, SPNS2, APOO, ZDHHC12, S100A14, IL37, ATG16L2, TIMP4, SLIT2, PDK4, CSF3, NR4A3, GPS2, SLIT3, MMP15, PAFAH1B3, KANK2, ST6GALNAC6, GPX3, TREM2, HACD3, CD68, DGKG, RAB38, TNFRSF21, CHKB, CA9, SYT7, GJB3, RORC, SCGB1A1, P2RX1, FGFR4, NQO1, RETN, ABCA4, OSR1, CYP24A1, XKR9, ABCA12, GJB2, SLCO2A1, PPBP, SOCS2, FABP5, FOXA1, AQP9, SLC44A4, GATA2, LIAS, TYMS, IDH1, CDO1, FABP4, LCAT, GDPD1, LILRB2, TCF21, CCNA2, CD24, FADS3, FOXP3, PLA2G4A, AQP3, ZDHHC9, A2M, PIGM, GHR, ATP10B, KLRK1, FGF10, ABCC8, ABCA10, WNT3, FIBIN, YJEFN3, ALDH3B2, PLA2G4B, ST3GAL5, CLDN1, PLPP4, STRA6, LTK, SEMA3B, TMEM97, SLC6A4, GPER1, PIGT, ABCA9, DEFA3, CEACAM1, CPT2, KDM5D, ATP1A2, TIE1, KCNN4, SASH1, CXCL13, RAMP3, CLDN4, THBS1, AKAP12, CES1, TIPE3, CXCL10, ILDR1, GATA1, SRD5A3, AQP1, FUT6, ZFP36, PLA2G2D, PLA2G2A, FHL2, SMPDL3B, ABCA6, CDS1, MED18, ENG, EFNA5, PITPNM2, FGF2, ZDHHC11B, ARID5A, APOD, PF4, SPNS1, E2F1, FZD4, NR4A1, MTCH2, MAOB, EGLN2, PCNA, APOC2, PTGES, TESC, ANXA3, BSCL2, TBX2, FBXO32, GPIHBP1, S100A8, UGT8, FUT2, WNT3A, BPNT1, ITPKA, CTSG, EDNRB, ABCA8, IRAK3, ELANE, EPHB2, ADM, PLPP2, IL6, FUT3, GOLGA7B, MGST1, BMX, STARD5, ACACB, MAL2, SLC11A1, SPP1, TLCD1, PTK6, TICAM2, FAM107A, SLC44A5, CDC50B, LYPLA1, PRKCE, DOLPP1, MALL, SRD5A1, SELE, CAV1, ACADL, XBP1, PTGIR, COL1A1, ST6GALNAC3, FA2H, PIK3R2, ABHD16A, CALCOCO1, THBD, RORA, CRABP2, SLC27A2, CD36, AGTR1, GPD1, FUCA1, SERINC2, SERPINE1, ANKRD1, PSPH, PER1, TNXB, KLF4, KL, DEFA4, BMAL1, CXCL9, CPT1B, CRYAB, ACR, PLIN5, ITGB6, MTMR3, SMAD6, ARG1, TFPI, MDK, CAMP, G0S2, DGKH, SMIM22, SELP, PLSCR3, PLA1A, WNT7B, NAXE, MPO, TMEM86B, KLF9, PROM2, GNRH1, THEM5, SGPP2, SGPL1, MIF, ACTA1, PIGN, PLCB2, SDC1, SLC2A1, ABHD17A, ABCC3, PDGFRB, SSTR1, PARP1
